Source: Rummagene, which extracts columns of genes from supplementary tables. Genes are given as human symbols even where the study used another organism, and not in the table's order.

Genes (19): H2AX, H2AZ1, H1-2, H2BC21, H2AC8, H4C16, H3-5, H3C4, H2BC12, H3C3, H2AC25, H4C15, H2AJ, H1-4, H2BC5, H2AC6, H2BC11, H4C1, H4C8
Column: ijms-24-02772.nxml--Histone_Genes
Caption: than controls (p < 0.001, Figure 2B). We then assessed whether downregulated histone genes (**Table 3**)  Results of RNA-Seq analysis for three different gene clustersNameIL1BMMP12ITGAXIL8CTSK

Genes (18): BCL2A1, FTL, PAPPA, TIMP1, TLR2, DUSP6, SLC16A6, CPM, DMKN, GLRX, CASP4, EPAS1, CTBS, ITGAX, MMP3, KDR, ATP2A3, IL1B
Column: ijms-24-02772.nxml--Unnamed_3
Caption: than controls (p < 0.001, Figure 2B). We then assessed whether downregulated histone genes (**Table 3**)  Results of RNA-Seq analysis for three different gene clustersNameIL1BMMP12ITGAXIL8CTSK

Genes (5): ITGAX, IL1B, CTSK, CXCL8, MMP12
Column: ijms-24-02772.nxml--Unnamed_6
Caption: than controls (p < 0.001, Figure 2B). We then assessed whether downregulated histone genes (**Table 3**)  Results of RNA-Seq analysis for three different gene clustersNameIL1BMMP12ITGAXIL8CTSK

Paper: PMC9916927
